Paper: PMC9685309
Source: Rummagene, which extracts columns of genes from supplementary tables. Genes are given as human symbols even where the study used another organism, and not in the table's order.

Column: Table4.docx-0-genes
Caption: Click here for additional data file
Genes (15): BAIAP2, C1QTNF1, TIMP2, EPHB3, ENGASE, DNPEP, RBFOX3, TSC22D3, WNT10A, DES, CANT1, VPS37C, POLR2H, WNT6, CD5
